Gene lists read by software from the paper's tables and supplementary files (Rummagene). Names were converted to human gene symbols, whatever the organism studied; row order is not kept.

Genes (245): CTAG2 PDCD4 ZRSR2 CTNNB1 NOTCH1 ERBB2 AGR2 DNMT3A MDM2 MCL1 PTEN PTPRD TIMP1 PMS2 CEBPA DDR2 MAPK1 HGF BARD1 ERCC4 ASS1 PDGFRA SETD2 BTK EPAS1 BRCA1 ALDH1A2 MYD88 PRKCH BIRC5 PIK3CA FGFR1 ERCC2 NTRK3 HIF1A VEGFA MYC JAK3 SF3B1 PIK3R1 CDKN1A CXCR4 NQO1 CDKN1B CSF1R SLFN11 ARID1A SGK1 CCND2 FANCA GNAQ DUSP6 SERPINB3 STAG2 CDK12 RAD23B CDKN2B BRCA2 MITF ECSCR SMARCA4 PARP1 SUZ12 AREG CDK6 MET CDK4 PBRM1 GAS6 BCL2 POLE FANCC RASA1 ERBB3 RNF43 EZH2 CSF3R TOP1 ZNRF3 NFE2L2 EPHA2 SSTR5 CCND3 FLT3 CTAG1B POU5F1 SRSF2 BCOR ALCAM PIM1 MDM4 NT5E SMARCA1 FGFR4 SLC29A1 JAK2 MTOR RSF1 MYCN FGF2 GATA3 ATR RAD50 TSC1 EREG ABCC10 CFLAR IDH2 FBXW7 RRM2 PML PDGFB TYMS PGR CDKN2C HSPB1 ABCB1 PIK3CB MPL FOXA1 PBK CDH1 NF2 FRS2 RB1 BIRC7 TOP2A TUBB3 FAT1 LRP1B FOS PREX2 BCL2L11 CDKN2A PTP4A3 DNMT1 PAK1 PTCH1 SMAD4 SMARCB1 PIK3R2 ERCC1 NPM1 RAF1 FGFR2 IL6 ALK FCGR3A PALB2 AKT2 CCND1 FOXP3 CRLF2 PDGFRB MGMT AURKA ESR1 POLD1 RAC1 FGFR3 MTHFR LYN RUNX1 ERBB4 BRAF IGF1R MAGEH1 VHL NF1 SIRT1 PRPS1 KRAS SLCO1B1 AKT3 RICTOR FGF19 VPS37A SYK IL7R B2M HSPA5 MERTK RET SOX10 CASP8 ARAF MTAP APC NTRK1 ROBO4 MSH3 BAP1 INPP4B CBLC ATM FLCN ABL1 FGF4 NRG1 TSC2 DEFA1 ROS1 CALR FGF3 SOCS1 U2AF1 CTLA4 IGF2 CHEK2 FCGR2A RAD51C MAP2K1 AKT1 STK11 HLA-C EGFR CD274 GSTP1 HDAC2 EPHB4 RRM1 TP53 IDH1 EGF JUN ASNS KDM6A MS4A1 PDPK1 PLCG2 GNAS CD44 NRAS ERCC6 CCNE1 JAK1 STMN1 SMO PROM1 HAVCR2 SH2B3 KIT KDR STAG3 BRD4
Column: BLOODA_ADV-2024-015167-mmc3.xlsx-Supplementary_Table_3-Gene

Genes (242): SGK1 ALCAM SMAD4 IGF1R MPL MTOR ROS1 FGFR2 EGFR MDM2 ABCB1 PAK1 PRPS1 EPHB4 FBXW7 RAC1 ATM MITF ABL1 CDKN2B PIK3CB AGR2 ALDH1A2 CCND3 IL6 CASP8 MERTK CEBPA FANCA CXCR4 HIF1A NTRK3 SETD2 IGF2 SH2B3 CD274 BRAF FCGR3A ARID1A CDKN1B ABCC10 POLD1 FOS TOP1 CTAG2 FLT3 NF1 EZH2 SLFN11 PDGFB ROBO4 PTEN CDKN2C GNAS SERPINB3 FGF2 SMARCA1 PTCH1 AKT1 RAD51C SSTR5 RAD23B CHEK2 VPS37A PGR DEFA1 ERCC6 SF3B1 KRAS NQO1 MAPK1 IDH1 RUNX1 ERBB2 CCND2 FGFR3 BAP1 POU5F1 STAG2 PML RET TP53 PALB2 LRP1B CD44 ERBB4 FLCN DNMT3A ALK SLC29A1 CCND1 PDPK1 HGF VEGFA SLCO1B1 RICTOR DDR2 BTK JAK3 ASNS CDH1 NFE2L2 SOCS1 DUSP6 LYN PREX2 FCGR2A CSF3R IDH2 SIRT1 DNMT1 HSPB1 TIMP1 FGF3 FOXA1 CSF1R APC MGMT PRKCH NRAS CDK12 NT5E FGF19 ERCC2 CALR NTRK1 ATR AKT2 ERCC4 BIRC7 NOTCH1 MSH3 B2M BCOR JAK1 CBLC MAP2K1 BCL2L11 ZNRF3 BRCA1 PTP4A3 BARD1 NF2 TSC2 HDAC2 GNAQ CDK4 FANCC JUN BIRC5 MTAP EGF SMARCB1 TUBB3 PARP1 EPHA2 RB1 FGFR4 GAS6 FGFR1 INPP4B GSTP1 ECSCR TYMS KDR FOXP3 NPM1 SMARCA4 FGF4 MDM4 PDGFRB ERBB3 TSC1 PDCD4 EREG CTAG1A NRG1 RAF1 ERCC1 EPAS1 ARAF SOX10 CDK6 MET PBK AREG MCL1 VHL TOP2A JAK2 STAG3 RAD50 CTNNB1 KDM6A CDKN1A POLE ZRSR2 PIK3R1 STK11 MS4A1 MYCN MAGEH1 PROM1 ASS1 MYC ESR1 PBRM1 AURKA BCL2 PIM1 GATA3 SRSF2 RSF1 PMS2 AKT3 PDGFRA HAVCR2 SMO IL7R CDKN2A FAT1 RNF43 RRM1 RASA1 MTHFR PTPRD SUZ12 HSPA5 BRCA2 SYK FRS2 MYD88 PLCG2 STMN1 CCNE1 CFLAR HLA-C RRM2 U2AF1 PIK3CA PIK3R2 KIT
Column: BLOODA_ADV-2024-015167-mmc3.xlsx-Supplementary_Table_3-Mapped_Gene

Paper: PMC12552946
